Paper: PMC9843867
Source: Rummagene, which extracts columns of genes from supplementary tables. Genes are given as human symbols even where the study used another organism, and not in the table's order.

Column: 13018_2023_3514_MOESM2_ESM.xls-Sheet1-Gene_symbol
Caption: package, and an additional table file shows this in more detail [see Additional file **2**]  Additional file 2. TFs and their descriptions
Genes (135): ZBTB7A, MXI1, ZNF202, NFRKB, WT1, ZNF8, KLF8, RUNX1, SSRP1, ZNF101, ELK1, FOSL1, ZNF71, ZNF610, POLR2H, ETV4, ZBTB1, ZNF641, SAP30, KLF9, TFE3, MEF2D, SMAD5, ARID4B, TFDP1, ZBTB17, CREB3, SP2, ZKSCAN1, ZBTB33, HMG20A, MBD1, ZNF239, NR2F1, USF1, ZNF423, MXD4, KLF1, HMGN3, RXRB, YY1, DRAP1, GLI4, RNF2, PRDM1, ZNF207, BACH1, NRF1, ZNF512, GATAD1, ZNF264, RXRA, ZFP41, ZNF146, GTF2A2, ATF1, REST, CEBPG, CAVIN1, ZFP64, MYC, MAX, THRB, POLR2A, DMAP1, ARID1B, CREM, BHLHE40, ZEB1, ZNF197, NR4A1, HBP1, HIC1, ZNF83, RERE, HDAC6, CCNT2, MAZ, BCL11A, MLX, SOX5, MXD3, ZNF589, ZNF584, FOXA3, ZBTB26, ZNF488, PTTG1, MBD4, HNF4G, KLF7, PRDM2, BCL11B, ZNF335, GTF2F1, HDAC2, ZNF394, ZHX2, EGR2, RFXANK, TGIF2, KDM1A, ZNF2, ZNF558, KLF13, MYBL2, HMG20B, TRIM22, ZNF341, KDM5B, KLF11, ZNF644, GATA4, ELF3, GLIS2, NR2F6, ZNF121, NFYC, ZNF175, ZNF76, SMAD4, KLF16, ZNF580, INSM2, IRF1, MIXL1, PHF8, CUX1, RAD21, ZNF623, MYNN, SUZ12, ATF3, CREB3L1, ZNF382

Column: 13018_2023_Article_3514.nxml--Gene_symbol
Caption: Ten hub genes were validated using the GSE**1**  Hub genes and their descriptionsIL6PPARGCCL2FASNCEBPAADIPOQFABP4LIPE
Genes (8): ADIPOQ, FASN, CCL2, PPARG, LIPE, CEBPA, FABP4, IL6
